Paper: PMC10683602 (part 2 of 2)
Source: Rummagene, which extracts columns of genes from supplementary tables. Genes are given as human symbols even where the study used another organism, and not in the table's order.

Column: aging-15-205201-s004.xlsx-Supplementary_Table_5-Unnamed_2
Caption: consists of 29 gene signatures associated with immune cell types, functions, and signaling pathways (**Supplementary Table 1**)
Genes (236): CD1A PSMB8 GMFG HLA-F CCL19 RASGRP1 HLA-B CXCR3 CD79A HLA-DPA1 NFATC2 IDO1 PLAAT4 CSF2RB CXCL9 NR4A3 IFITM1 C5AR1 TNFSF10 CCL22 CD86 ITGB2 ICOS ISG20 NR1H3 CYBB IGL FAS CD14 HLA-DMB CD209 LOC102724971 CCL4L2 LTB PSME2 VIM IL16 IL12RB2 TNFRSF13C HFE TNFRSF17 HLA-DPB1 APOBEC3A CXCL11 CCR4 CCL5 CD19 VCAM1 RSAD2 HLA-DRB1 CXCL13 MARCO GAST CD79B TNFRSF1B SH2D1A CCR7 ADA2 TEK ZAP70 RBP5 IL3RA CRLF1 IL12RB1 IL32 CCL13 HLA-DMA HCST CD247 A2M C3AR1 CCR5 LCP2 C3 SECTM1 VAV1 TLR4 HLA-DOA PLA2G2A CD4 IL10RA NOS2 CSF1 STC2 HLA-E HLA-DRB5 CXCR6 TNFSF12 LGR6 PDCD1 PLXNC1 CD72 ISG15 TNFSF13B NMB INHBB CXCL12 TAP2 HLA-DRA APOBEC3G NTS HLA-A OSGIN1 MAP3K14 INPP5D OAS1 IL36B IRF7 MSR1 TLR1 ACKR1 CXCL10 TNFRSF4 ICAM1 RAC2 CD3D MX2 RAC3 IL15RA NPR3 FCER1G CCR1 TLR3 OSM HLA-DQA2 CSF1R ICAM2 CCL24 TNFSF4 PTHLH CSF2RA CD74 ARG2 PRKCB LYZ CD8B IL2RB RIGI TYROBP TYMP GAL TNFRSF14 FYN IL2RG CMKLR1 BMP7 FCGR3A COLEC12 CD48 CTSS S100B ERAP2 SAA2 PTGS2 CIITA HLA-C HLA-DQB1 PML ELN JAK2 LTF ITGAL B2M CCL11 TNFRSF9 GNLY HLA-DOB CCL2 AQP9 OASL STAT1 HCK LOC102723407 CCL8 CCL4 ERAP1 CD8A NCOR2 CD40 CXCR4 MICB IRF1 MMP12 CCL18 GZMB TNFRSF10D BST2 CCL3L3 EBI3 SLC40A1 GBP2 CCL3 ARTN ACKR4 S1PR1 IL7R CD1C CX3CL1 CSF3R CD3G APLNR MX1 CHIT1 FPR1 DUOX2 TRIM22 NGF PTPRC SAA1 SEMA3B FASLG ROBO1 IL33 LCK CTSG IFIH1 FGF19 IL18R1 BTK HLA-DQA1 FGR IL2RA CD3E EGFR ANXA6 PDIA2 TAPBPL NR5A1 CCL21 IL21R TAP1 CHP2 PRF1 PTGDS CTLA4 PIK3R5

Column: aging-15-205201-s004.xlsx-Supplementary_Table_5-Unnamed_3
Caption: consists of 29 gene signatures associated with immune cell types, functions, and signaling pathways (**Supplementary Table 1**)
Genes (30): CD79B STC2 LTB TNFRSF17 CCR7 CSF2RB CD3D IL2RG CTSG CD247 ZAP70 IL16 CTLA4 SH2D1A CCL22 CD19 ITGAL ICOS CD79A LCK CXCR6 PRKCB TNFRSF13C CD3E TNFRSF4 CCR4 CXCR3 RBP5 ROBO1 INPP5D

Column: aging-15-205201-s004.xlsx-Supplementary_Table_5-Unnamed_4
Caption: consists of 29 gene signatures associated with immune cell types, functions, and signaling pathways (**Supplementary Table 1**)
Genes (7): CCL22 CTSG CD19 ROBO1 ZAP70 STC2 TNFRSF4

Column: aging-15-205201-s004.xlsx-Supplementary_Table_8-Supplementary_Table_8_Genes_in_the_black_module_of_WGCNA
Caption: consists of 29 gene signatures associated with immune cell types, functions, and signaling pathways (**Supplementary Table 1**)
Genes (1537): CLDN10 NAALADL1 PHLDB2 KLRF1 TMEM268 FCGR3A TUSC1 FCMR CSF3R ATP8A1 VAMP2 PSTPIP2 FASLG TMEM176A CTSL LHFPL2 LPIN2 SOAT1 ZBTB32 STAT5B VNN2 FLI1 SRGN P2RX5 PPP3CC HLA-DQB2 WDR81 TOX RIN3 NFKB2 CLEC4E ARHGAP9 CYP4V2 IL18R1 MARCO BMF CLSTN3 SAA2-SAA4 NRROS FMNL1 PFKFB2 PSTPIP1 RASAL3 KDM8 SIGLEC14 DUSP4 KLHDC7B GLT1D1 N4BP2L1 TMEM62 CAPN6 CCL19 CALM3 CORO7 MOB3A MAN1A1 EDARADD DISP1 TLR6 NFAM1 EPB41L3 SOWAHD CCDC69 ADAM22 COL4A4 SLFN12L CSF2RA COTL1 CD180 CD53 APOBEC3C TBC1D1 CD40LG TPSB2 NUCB1 TCF25 KIF21B TPP1 SV2B TM4SF19 FHIT HIVEP3 ZNF22 CYSLTR1 IGSF21 ZNF43 UCP2 TMEM178B FCGRT CYRIA SDSL ZNF831 TGM2 ITGA4 GPBAR1 PIP5KL1 IQGAP2 CMA1 B3GNT4 ABCD1 FAM20A MMAA SNAPC1 ATP6V0D2 ACAP1 GAB3 SOD2 GZMK CLEC1A HLA-DRA LILRA2 PPM1K UBA7 MAP3K3 MGRN1 MNDA NHLRC4 GYPC CD74 TNFRSF14 CALHM2 PATL2 PRAM1 ALOX5 FAAH2 GIMAP1 LDAF1 DOCK8 VENTX PLA1A CD79B IL32 NEURL1B GPR82 NOD1 LACC1 SELENOP TMIGD2 LMF1 IKZF1 RASGRP2 FLT3LG INF2 LIPA CLBA1 ST3GAL5 PYGL MMP25 OSM FATE1 LPIN1 CD19 CR2 GADD45G ITM2A LTA GSAP ANXA2R CTDSP1 RASSF2 NCF1 CFLAR HVCN1 CD300LF STK10 JAK2 CX3CL1 ADAMTSL5 AGFG2 CYP27A1 PDCD1LG2 CHMP7 FPR1 YWHAZ GDPD2 GBGT1 ZNF114 BTD C1QB MMP12 SLC29A3 ICOS PILRA PRKACB CYLD SLC47A2 POU6F1 LY75 INSL3 FOSL1 TNFAIP8 SYK CD14 ZMYND15 PDE4D MPHOSPH6 EIF3B FCN3 IL33 SLC12A7 LILRA5 TCEANC GPR84 RRAS2 STAMBPL1 RINL MEI1 CD72 WDFY1 EMP3 CHST12 TRNP1 TMCO4 ZNF165 CCL8 DOK3 ETS1 FCRL3 CMTM7 PDCD1 STING1 DHRSX ICAM2 FUT4 IRAK3 KCNAB2 SIRPB2 LDLRAD4 IL22RA2 BCL3 SBNO2 KBTBD8 STPG1 L3MBTL2 ABI3 PRRG3 MCOLN1 HUS1 FAM78A CRIP1 LGI2 APOBEC3H GCNT1 DOK2 TMEM131L TLR8 PTEN PNPLA3 SASH3 LIPE ADA2 PTCRA C2CD2 LRMDA UNC93B1 TMSB4X LRRC25 IRX4 CD3E TESPA1 CCNJL ARHGAP4 SH3BGRL PNRC1 C1orf54 CPM PTGER2 SLC8A1 LBH RNF166 CD300E LSP1 PRKD2 HACD4 C4A CD300C CCL17 TRAF5 RASSF3 FGFBP1 CNP ADGRG3 MTMR14 CSF2RB VPS37B ST6GALNAC6 SYNE3 NKG7 RNASE1 CLEC4G TPSAB1 CDC42SE2 KIT GPAT2 UBD KAT2B GPR25 GCSAM HNMT FAR2 HS3ST3B1 FES PLEK HLA-DOA FCGR2A RUBCNL KCNMB1 PRF1 TRIL MS4A14 GLYCTK BAIAP2 PTGER4 ROR1 MDFIC GNGT2 ATP6V0E2 SLC9A9 LPL LRRN3 PAX5 CD300LB CTSD SVIP MEOX1 SUSD3 NUBP1 ZBTB46 CISH TMEM63C GBP2 BTK PRKAR2B OTULINL CLEC7A IL18BP MFNG IL4I1 NCOR2 VLDLR CCDC170 TNFSF8 SERPINA1 CD3G LILRA1 PRR29 RASSF5 NUB1 HLA-DMA LILRB2 SP5 GPR183 ZNF101 CRYBB1 SARDH TMEM150C CLIC2 CCDC32 CYB561D2 SLC25A20 HLA-DRB1 APOC1 GPR137B SIDT1 POU2F2 BATF KCND1 KCNK5 RNF150 CD2 ADGRG5 NECAP2 SLC49A3 SDC3 SIGLEC9 DLX2 CYTIP LAPTM5 RABGEF1 RCSD1 TMEM220 CREBL2 PSMD7 ZIK1 GZMH PLCL2 C19orf38 IL36R ITPR1 GNG8 RAB42 CCPG1 HKDC1 CCL21 SSTR2 SPIB SELENBP1 TLR4 WASHC2A IL16 RAB27A MS4A6A MICAL1 LSAMP ARHGEF1 BHLHE22 TAPBP GPRIN3 PHC2 TMEM51 CYP7B1 CRTAM APOBEC3G CGNL1 NTAN1 ICAM1 GLRX3 SIGLEC1 HAMP GALNT17 CAT LST1 CCL4 DCSTAMP RAMP3 TNFSF14 TECPR1 ARHGAP22 IRF5 YPEL1 NLRP3 SELPLG SLC52A3 CLDN23 CARMIL2 IL3RA ITGA9 NR3C2 CARD8 SLC37A1 SLFN12 PIK3CD SKAP1 SNAI3 TESC APOBR ADGRE2 RNASE2 REEP5 KHDC1L APBB1IP PTPN18 CTSW CD96 TNFRSF11A TNFSF13 SUGCT CYP4X1 CD40 HEXA PAX1 HDC RELB KCMF1 SFMBT2 TLR1 FRZB NTRK1 GALNT18 RBPJ SPP1 RASSF1 SMARCA2 PACSIN1 RTN1 JAKMIP1 DUSP2 SELL CXorf38 NLRC4 GFRA2 ARHGAP15 SH2B2 TTC38 CFAP251 ALOX5AP PARD3B PNPLA6 SLC1A3 ROBO1 SP140 GZMM PRSS12 SLAMF8 GABRP SPRYD7 STAT4 TYRO3 GLRX TRIM8 CD244 PPP1R16B AKNA C1QA MS4A7 RNASE6 LY9 C11orf21 KCND3 SETDB2 ERG28 PIK3AP1 ATG7 CTDP1 NIP7 HS3ST2 STAP1 CEP85L RUFY4 FOXP3 FAM167B DTX2 MSMO1 GATA3 RAB37 SCARF1 PCGF5 C1orf162 AGPAT3 SLC2A6 CD200 CKB SARAF CCL24 PDE10A RASGRP3 HAVCR2 CAMK1 RIPK2 EMB CYFIP2 BATF3 TIGIT WAS CEACAM21 KEL PRKCZ ATP8B4 TCIRG1 AIF1 TUFT1 PLD3 MCOLN2 TP73 PARP3 NCKAP1L CXCR6 CCL18 WDFY2 TPD52L2 GPR171 CAMK4 SH3BP5 TCIM COL4A6 LCP2 RSPO3 SH2D1B BFSP1 HTATIP2 CYBB PPFIBP2 GAPT ALDH3B1 BIRC3 LITAF FAS GMIP ENTPD1 NLRC3 ARTN ARHGAP18 IL9R OR2I1 DNAJA2 TNIP1 SIT1 IMPA2 IL7 NICN1 DGKZ SLC19A2 GSTP1 HMOX1 PLA2G2D PDE4B KCNJ2 CBLN3 STAB1 TYROBP PLGRKT DENND3 SLCO4A1 EVL DCUN1D5 ARRB2 LYZ DPEP2 IMPDH1 RASSF4 HCK FUT7 IGSF6 RGS19 CD86 KCNJ5 TNFRSF1B NTN4 DTX4 KCTD12 MSL3 GNAI2 GPR35 TNFSF15 ADAM28 C5AR1 RIPOR3 POLR3GL IL17RA CD1C FIG4 NFKBID TNIK EFNB1 PTGDS TMEM176B LAIR2 IFNG ARG2 KLC3 FLT3 ARHGEF10L ALDH2 RIPOR2 VASH1 IL15 MAN1C1 BTLA RAB20 CD80 MARCHF2 PTPRJ DPF1 TAGAP CIITA FUCA1 IL12RB1 SHE KLF2 CEACAM4 EXOC3L1 ZFYVE21 ADM MRTFA BNIP3 TLR5 C3AR1 GPSM3 AQP9 OSCAR SPNS3 C1QC GIMAP4 PIK3R6 BLNK ASMTL TBC1D10C CD8B2 RTL5 ARHGAP26 GNLY MARCKSL1 FCN1 FYB1 GAST TDRD3 CYSLTR2 HPS1 NR1H3 PLCB3 HAPLN3 CD1A PIK3CG ITGAL CCDC50 GID8 CCR1 SIGLEC15 KCNA3 LILRB1 SLC35A4 ARHGAP45 SLA IRF8 RRAGD TSPAN32 CTSH ARHGDIB ARHGAP30 PTGIR WDFY4 ETV6 TCN2 RNF130 IKZF3 SIGLEC7 SLC3A2 NMB SH3BP2 ARHGAP20 HCLS1 DENND1C SLC25A45 C7orf57 RAB39B FPR2 MERTK CDH23 P2RY8 HDAC7 ELMO1 DUSP9 CD247 CCL2 CCL4L2 MICB CD6 TP53 CX3CR1 CYB561A3 RHOH NTN1 GUSB LIFR PTS LYN IL10 CBLN2 AK4 LILRB4 IL18RAP CD83 ITGAX RASGRP4 CYP2U1 FRMD4A PKDCC TFEB EXOC3L4 CALHM6 FRMD3 FERMT3 TWF2 LAT2 RARRES1 MOXD1 INPP5D HHEX PIK3IP1 SIGLEC10 PTPRC C2 GCA PLEKHO1 SLCO2B1 ALPK1 F2RL1 JAZF1 CD1D SQLE EIF4E3 GPR65 ST8SIA4 CLEC4A SIGLEC12 DGLUCY VSIR ZNF618 APOL4 TIPE2 SLC7A8 FLOT2 CPVL CCRL2 CD207 ACP2 KLRG1 TMEM170B LHX5 CXCL5 PLA2G7 IFITM2 FCRL6 MAP4K1 S1PR4 GRAP2 HLA-DPB1 GPR55 RNF217 SLFN11 ZAP70 CD3D CASS4 ZC3H12D RBM43 ALDH16A1 IFNAR1 TLR7 CD200R1 RILPL2 MS4A1 PLS3 HLA-DRB5 MADD B4GALT1 FRAT1 GPRC5A PREX1 PPP1R1C ASGR2 LY86 FCER1G FGD3 PLEKHA2 TNFRSF4 SPATA13 NCF4 ABR LGMN FAM78B P2RX7 SLC46A3 RNPEPL1 LPXN S100B RAB38 BTG1 FOLR2 TRAF3IP3 HEXB SPI1 SEMA7A RNF157 FGR HLA-DMB SOX15 EBF3 ZNF683 GSTK1 SERPING1 LAG3 NCF2 PPP1R14C ANKRD44 PARP15 PLPP1 KL SH2B3 DOCK10 SMPD1 SOCS1 B3GNT7 ABCA3 FMO2 IL7R RASGEF1B TMIGD3 MSR1 MAP4K4 AGAP2 PPT2 SDS TMEM106A DPYD TNIP3 GRAMD2B KCNQ1 IQSEC1 CALB2 P2RY10 CPPED1 HSH2D CD7 P2RY6 HPGDS SIPA1 MPEG1 DVL1 GIMAP7 SLAIN1 FOXP1 GPR153 CLEC5A NAAA TMEM71 ANXA2 EVI2A TMEM156 HS3ST4 C3 SLC4A3 MPC1 CCR4 ITPRIPL1 NCOA7 ASAH1 IPCEF1 IFFO1 OLR1 TREML2 C2CD2L EPB41L4B MDK ITGB2 MGAT4A TMC7 NCR3 ARPC1A P2RY13 LILRB3 CXCL16 JADE1 CYBC1 HLA-DQA2 RNASET2 GLIPR2 NAGK ARL4D CTSZ HDAC9 CRACDL HCST TLE2 TMX4 CMAS ADGRE5 SIRPB1 RAB29 TFEC LIX1L PRKCB KLRC1 MYCN CD209 FBP1 LILRA6 DNASE1L3 PDK3 CBX7 DOK1 MSRA HLA-DOB PTK2B ADAM8 GIMAP6 ADAM19 IFI30 LRRC75A FCHO1 MAPKAPK2 SLCO2A1 TSPAN33 SESN1 TRPV2 SECTM1 WSCD1 GALM CSRNP1 SH3KBP1 STX11 ARID5A MILR1 JAK3 PRLR FCGBP CCR7 ATP2C2 GHDC ZFYVE28 AK3 MFSD2A ARHGAP25 PLCD3 ACP5 CCL3 SEPTIN6 JAML TBXAS1 REM1 SLC11A1 TAPBPL CYP1B1 RBP5 AP1B1 FAM107B STS ADCYAP1 HK3 C10orf143 SLA2 PIP4K2A PARVG BCL2A1 RAB19 CBARP LCK LILRA4 TRPM2 C7 CORO1A PAQR8 REEP6 VCAM1 EOMES PTP4A2 PSAP GABARAP CELF2 RGL1 PTHLH CARD11 RMND5B ZNF467 MARCHF1 MS4A2 RNF125 RNF19B XCR1 LYSMD2 CD69 SAP30L GFI1 FCER1A CPA3 IL34 AOAH AKAP5 CDH17 GAL3ST4 SGTB NAPA CCR2 GNG2 TRAF1 HAAO NRGN C1S GZMA RAB33A SPOCK2 CLEC10A STK17B MTHFR TATDN2 IGFLR1 KLRD1 COXFA4L3 CASP5 PTPRO WIPF1 SLAMF1 ARMH1 LGALS2 SYTL3 AREG FCGR1A CD55 PROK2 IKBKE DOCK11 INPP1 CTSE OXER1 CLEC2D DPYSL2 SAMSN1 THEMIS HLA-DQA1 MPP1 ORAI2 MALT1 SLAMF7 IFNAR2 CD81 TNFRSF9 TREML1 FBXO7 TPBGL CCND3 IK HLA-DQB1 PLEKHO2 MLLT3 ALDH9A1 NDUFAF3 TNFSF4 ARHGEF6 ARL6IP5 PTPN7 LILRB5 CERKL VSIG4 CD8B RFX5 ABCG1 CLMB BANK1 MAN2B1 HESX1 PAPLN DMXL2 LAIR1 TASL MATK TRIM38 KLHL6 MBP PTPN22 CFP SEMA4D RILP CAV2 ICAM3 KCNK13 RDH11 IL27RA HMGA2 TBX21 PARM1 VAV1 CFH HELB TSC22D3 LCP1 XCL2 GCH1 CITED2 CCDC125 RNF128 CD163L1 CCL23 CADPS2 CST7 TMC8 DAPK1 SNX10 PDE6B LYL1 CDR2L CSK THEMIS2 NFATC1 CTSS SNX20 EBI3 PCED1B UBASH3A PLD4 RGS9 HILPDA ATF5 PBXIP1 MXD4 ESR1 PKN1 CD1E CD84 P2RY12 CLEC12A CSF1R BCL2L10 CD8A TYK2 RNF152 C2CD4B F5 ZNF672 IDUA RFTN1 PPM1M CXorf65 FGL2 TRAT1 CD27 RORB TTC7A EFHD2 PLCL1 TCL1A HSD17B14 C1R SLC2A1 NFKBIE RHOU LRRK2 AR CD274 SIGIRR KIR2DL4 S1PR2 TMPRSS3 SBDS CD300A ABCA7 ADARB2 ERAP2 SLC43A3 TPSD1 SLC16A10 ECEL1 APOBEC3F VAMP5 MS4A4A C1QTNF2 DRAM1 MGAT3 FCGR3B TCF7 S100A4 ADGRE1 ABCA2 TMEM140 SEPTIN1 SLAMF6 S100A10 MAST3 FNBP1 GNS SDC1 MCEMP1 P2RX4 CCDC71L ABCB1 NADK CLEC17A GP1BA CD22 TOMM40L SLC40A1 EPB41L2 APOE MARK3 ZNF671 RGS18 CTSB GIMAP8 MYO1G RTKN CCR8 CTSO MRC1 ARRB1 SLC9A7 CCR5 MYO7A ACE PLXNC1 PLAUR DENND2D SLC27A1 TM6SF1 LEPROTL1 SLC7A5 TSPAN4 RENBP TMEM175 IL17REL TNFSF12 PLA2G4A CTSG DEPP1 TMEM255A ENPP2 IL2RG ACACB TDRD10 HSD11B1 CD37 IL2RA VRK3 TXNDC15 MVB12B CSF1 VMO1 MYO1F TMEM117 GPR141 GMFG LIMD2 BIN2 CCL3L3 LRRC61 SIAH1 MED25 KANK3 RGS3 CD70 CCL7 APOBEC3D CHI3L2 ARRDC2 ZFP82 SCIMP GUCD1 SRR FGD2 CCL13 C16orf54 ICA1 PLPP6 NFATC2 CD48 CD5 CD68 SLFN5 SPTSSA GRK3 SHISAL2A IL21R TMEM52B DNAJC1 DOCK2 ZBP1 CA12 CLCF1 SATB1 CFAP20DC G0S2 STAT5A BTN2A2 ZNF331 TIFAB KMO CD33 NRIP2 HTRA4 CCL5 P2RY14 CYTH4 CD101 PLAAT4 CD38 GGTA1 SLC6A12 ACRBP TREM2 BCL2 HLA-DPA1 TMBIM4 BEND5 GIMAP2 SLC22A4 FPR3 GPR132 CDIP1 PTAFR CADM4 YWHAH MGAT1 C4B DEF6 AZIN2 ZNF438 SOX8 BLK TLR2 ATP6V1B2 TNFRSF8 ULBP2 GATA6 DNPEP ASGR1 MAP3K14 USH1G GOLM1 SIGLEC8 SLC35E4 RAB8B NINJ1 RAP1A EMILIN2 TMEM273 PPP1R18 SMCO4 RGS14 CYBA BAIAP3 HSPA1L SLC18A2 CARD9 RAC2 SPN NRG4 SMOX CXCR4 DSTN ITGB7 CHIT1 PIK3R5 APBA3 CREM TNFSF13B BCL2L14 KRT9 CD1B PHACTR1 HSPA6 SH2D3C ERFL TMOD2 GAA ST8SIA1 LGALS9 CD163 ATP1A3 SLC39A8 NFE2L3 SLAMF9 PLCB2 ERO1A CMKLR1 RGS1 TRAPPC9 TLR10 PTPN6 FYN CFI LY96 XKR8 NAA20 DDAH2 TMEM150B ENPP4 RNF114 TXK RAB39A PLAC8 LMF2 CD52 OPRL1 ITGAE PPP1R3F FNDC11 PIK3R1 KLRB1 NOL3 GNB4 CH25H MYO9B COL23A1 SLC43A2 ADAMDEC1 CMTM2 ID2 SLC7A7 PAOX CXCR3 IL10RA B4GALNT3 NME1-NME2 RASGRP1 CDC37L1 NGF FSCN1 LMO2 CHST13 FCGR2B GRAMD1B ADPRH RUNX3 FGF1 CIMAP1B TXNIP FCGR2C SLC16A1 PALD1 FAM53B IL2RB TRAFD1 LTB EFNA1 CXCL13 PGPEP1 NSMF IGF2BP2 GRAP YKT6 GPR174 LY6G5C CCL22 ZDHHC9 IGIP TFAP2E CD28 NEURL3 MAX GZMB ATP2A3 GPR18 SUSD1 CD4 SH2D2A GPR34 IL17RC SMAP2 SNX22 SUCNR1 ITGAM PHTF1 PDE6G CTLA4 RGS10 EVI2B TMEM163 ACY3 KRT86 LYSMD4 SH2D1A ZMAT1 SIRPG SERPINB9 PAG1 PARP8 NAGA ITK PYHIN1 HRH2
